Paper: PMC13430026 (part 1 of 2)
Source: Rummagene, which extracts columns of genes from supplementary tables. Genes are given as human symbols even where the study used another organism, and not in the table's order.

Column: jci-136-194449-s054.xlsx-CD4_phosphorylation_serThr_Data-Gene_Symbol
Genes (1751): MINK1, MON1A, AAGAB, NFKB1, RBM5, PRPF6, PHRF1, VGLL4, PRKCE, LMNA, NFRKB, MCMBP, PPP1CA, GATAD2A, PTPRA, STAT1, JUND, STAG2, SNX1, SGTB, SAP30BP, KAT8, ZC3H18, NCOA5, SORBS3, CCDC12, PTPN6, UTP14A, MED1, MYO15B, PFKL, PAGR1, ADNP, MEF2D, RNF216, PRKACA, DDX21, TOMM22, CCDC82, EPB41L1, CDR2, SPATA2L, KANSL2, SCRIB, PXN, WDR33, LENG1, CD3E, TPD52, PRKDC, ANKRD30BL, RNF25, CLASRP, OCIAD1, TMPO, CCDC61, SUDS3, CBX3, ZDHHC5, TOR1AIP1, TRAF2, NHSL2, STK11, PGM2, TLE4, CIAPIN1, PWP1, VCPIP1, EOMES, KCNH6, SETX, AP3D1, EMD, PLXNC1, PSMD1, PTGES3, SBF1, HNRNPH1, AKAP13, RANBP2, IRS2, CBX8, MDC1, LCP2, SP100, MICALL1, ARFGAP2, TMF1, AIFM1, SRSF9, SRSF10, SNX9, YBX1, ACIN1, BIN2, NUP93, SIGLEC15, THOC2, DDX46, SRRM1, TNRC18, NEK7, ARID5B, TAGLN2, NDRG3, TMEM213, U2AF2, SMARCA5, STARD3NL, KDM5C, ENSA, HBA1, DHX58, MYCBP2, HDAC4, IKBKB, CD7, PRKAR1B, PCYT1A, BIRC6, CPNE1, UBXN7, NIN, NIPBL, ZBTB1, VAMP8, RASAL3, ZNF512B, MCM2, WDR37, KIAA1143, SGTA, SMN1, WAS, HINT1, SMG1, TES, CSTF2, PRKAR1A, NOL8, TACC1, GSS, LRRC40, LRIF1, TBC1D1, HNRNPD, UBR5, FGD3, DNMT3A, HMG20A, CTNNBL1, PUM1, CEP57, DAXX, INTS1, EML4, ZBTB7A, ERICH1, CD2, TMEM87A, SPAST, PCBP1, CPSF6, CARMIL1, TBC1D5, CFL1, STK11IP, BICRAL, RAMAC, BUD23, SNAP23, BCL10, XAF1, LARP1, OTOP3, BRMS1, YLPM1, BOD1L1, PI4KB, SCAF11, KRR1, PRKAR2A, PHACTR2, WWP2, CCZ1, ITPR1, CCR7, ROCK1, TFAM, PRR12, TERF2, ELAC2, PRPF3, MED19, OPTN, VPS50, AKT1S1, LIN52, TBC1D9B, AKAP11, TBC1D10C, LIG3, RPS6KA1, BAG1, HIVEP3, STAMBPL1, STRN, RNF113A, MYO9B, CDK17, PNN, PEA15, RBL2, PTPN22, STXBP5, THUMPD1, ARHGAP9, ETV6, SUMO4, EHBP1L1, SETD1A, SSH3, PLEK, SEC16A, AKAP1, PDE7B, HSH2D, PRAG1, PAK2, SPTAN1, CTDSPL2, CEP68, AFF1, RAD54L2, INPP5E, KXD1, THEMIS, FCRL4, CD27, SIT1, MRTFA, BNIP3L, HDGFL2, POC1B, RPL23A, STAG1, CHD4, GPA33, NHERF1, UCHL3, LPXN, RBM34, SUGP2, ITGA4, DOCK9, ZFC3H1, RNH1, CDK11B, RCSD1, POGZ, RGS10, SAP30, ZFYVE26, STAT5A, ITSN2, SFSWAP, PRKRA, SART3, FUBP1, ZC3H11A, ARHGEF18, BLOC1S3, RNPS1, TMSB4X, NFATC2, ATXN1L, MPRIP, H1-5, ZNF318, RPS6KA3, ANKRD13D, FLI1, MKNK2, GTF3C1, SYNRG, RBM14, METTL26, ABI1, PITPNM2, SP4, WDR74, UFD1, PIK3C2B, SNW1, DDX3X, ZKSCAN1, PHKB, SRCAP, RPGR, GRAMD1A, EIF2B5, ZC3H12D, MEN1, MNAT1, ARHGAP25, LMNB2, C17orf75, PTPDC1, GPRIN3, C1orf162, PGRMC2, ADARB1, RPLP2, UBE2O, SLC4A1AP, RCOR1, TNRC6B, GABRR1, BACH2, MARF1, PLEKHA2, RNF8, HSPD1, RBM6, PLCL2, PRPF31, WAC, SLC12A6, PRPF38B, ARHGEF6, SF3A1, TAB2, DST, PAXX, EEIG1, TIAM1, SMCR8, RASGRP2, PSMB10, KIF1B, ABTB3, ZNF777, NUP98, TVP23B, LRCH4, CEP43, HEXIM2, NAP1L4, SRSF4, TRIM3, SERBP1, RFX7, VIRMA, SQSTM1, KLF3, TMOD3, RAB11FIP5, ARHGAP35, SVIL, TAOK3, USP39, RPTOR, OGA, GPS1, YY1, FAM117A, PHF8, NPHP3, MTM1, SMC3, PPP4R2, GTF2F1, ZNF639, RYBP, RBM17, RBM26, XPO4, SAMSN1, VIPR1, PRKCD, SNX20, CD3G, THOC5, MPHOSPH8, SF3B1, ARID4B, NOP2, SLC4A7, RAD21, CNTRL, PRKCB, FKBP15, PPP3CB, FAM76B, SF1, ZBTB4, SMARCA2, TRAT1, SSRP1, SLC35H1, JAK3, P2RY8, CDKN1B, CLK4, DTX3L, BRAT1, HMBOX1, HTATSF1, LEMD2, NOP56, SH3BP1, GIMAP4, MAST4, RAVER1, PDS5B, PHIP, ZNF22, NUP214, PRKACB, PLEKHO1, ZNF394, PRKD2, PABIR2, ARHGEF5, LRRFIP1, SART1, NACA, COIL, HNRNPUL2, EVL, USP20, IRF2BP1, NELFA, DBNL, SH3BP5L, GBF1, TNIK, HNRNPA1, BAHD1, LAT, TMX1, EXOC2, HARS2, DCAF8, HNRNPA2B1, PTPRCAP, CASS4, FAM53B, HOOK1, CLASP2, SCAF4, TCEA3, ISCU, YWHAZ, RFFL, NAP1L1, OSTF1, CELF1, ABRAXAS1, ZC3H13, ZNF740, NSRP1, HSPB1, HNRNPC, H1-2, MTOR, MAP3K5, CDK13, KCNAB2, KPNA6, NOL9, ING5, CBLL1, CHD2, TRIM22, RBBP7, FYTTD1, SUB1, PNKP, UNK, WDTC1, PCIF1, ZC3HC1, CHD8, SLAMF6, EIF4G2, STRN4, ATP11B, LRRC47, ARFGEF1, EDC4, PRKCH, PI4KA, TNFRSF14, TACC3, GSK3A, CAPZB, EIF4B, IQGAP1, YJU2, EIF4H, KDM3B, NCOR2, GRK2, BRD7, MAP3K1, SLC4A2, PDS5A, PALM2AKAP2, DEPDC5, SNRNP70, PPP1R12A, SAXO6, GRK6, NPM1, POLR1F, MAST3, NFX1, CLIP1, CDK11A, NMT1, PPHLN1, IKZF3, WIPF1, H3-3A, SNX2, RAB8A, F11R, PLCG1, TALDO1, UIMC1, ACTL6A, SNRNP200, RRAS2, TBC1D2, SZT2, SEC22B, PA2G4, LUC7L, MSL3, HDAC5, COPB2, SNX3, C2CD2L, CREBRF, CCDC88B, PTPN12, HINFP, SSH2, BRD9, CTDP1, AK5, BICC1, ADSL, TAGAP, MRE11, DCK, ANK1, MSL1, TBC1D10B, AHDC1, MS4A1, INPP5D, RNF214, CAMSAP1, PGM2L1, CLK1, TP53BP1, NUCKS1, PKN1, CDC23, DYNC1LI1, OTUD1, PBRM1, CCNL2, RPSA, CD5, ACAP2, BAZ1B, RCAN3, R3HDM2, SPN, RGS14, DNAJC17, MARK2, FIP1L1, APBA3, PAK4, AKAP17A, ETS1, TCOF1, PHF6, BCL7C, VAMP4, DTNBP1, ESF1, TCEAL3, FUNDC1, PPP4R3A, CYTIP, KLF2, MINDY1, RALBP1, PDCD5, CENPC, SDAD1, LEMD3, POLR2A, RPL30, ITPR3, FRY, DENND4A, H4C1, C1orf52, NKTR, GYS1, VRK3, RBM7, USP24, ESYT2, PPP2R5C, HNRNPUL1, RNF213, BAZ2A, MTMR3, RALY, PHF10, HNRNPA3, RPS6KB2, DCDC1, ANK3, CIC, PFKFB2, PTGER2, CD3D, CCNT1, ARHGEF7, MED24, CC2D1A, EEF1D, TC2N, PIP5K1A, NFATC1, IKZF2, TSC22D4, EIF1, RFC1, VIM, CTPS1, CARD11, HCFC1, TGFBR2, PPIL4, TOP1, TCF7, RIPOR1, PFKFB3, CCAR2, LBR, RAP1GAP2, CAP1, SACK1B, MCRIP1, DPM1, ASPSCR1, GATAD2B, SOS1, STRN3, BORCS6, CHMP3, POLE, DOK1, MARCKSL1, FHIP1B, HLA-A, ARHGAP12, RUFY1, GPSM3, BRPF1, DAP, PRRC2A, TBC1D15, SYMPK, ANP32A, TJP2, ASH2L, NCK1, TASOR, AAAS, CCNK, FOXP1, NOP14, PKM, HMGN1, PITPNM1, LAP3, CRTC2, USP42, NUFIP2, PIKFYVE, ZBTB7B, PHKA2, LAIR1, PRPF40B, FAM53C, MLF2, VPS4B, UBN1, GNG2, WRAP53, HDGF, SBDS, LEO1, RNPC3, CGGBP1, TRAFD1, TMEM154, CCDC97, ARGLU1, DNAJB6, HNRNPM, SPICE1, SUGP1, ZCRB1, ARID4A, MORC3, DHX57, TPI1, SNAPIN, PIK3CD, PPP1R18, RGS3, CROCC, VAV1, KMT2A, SMAP2, ATXN7L1, DDA1, RCC1, NIBAN1, STK4, L3MBTL3, MAP4K2, PPP6R3, RIC8A, TRPV2, SUPT6H, SIGIRR, LRWD1, SAC3D1, ICE1, PDLIM2, SUZ12, DEF6, TCF20, NOB1, BRD2, EIF2S2, MATR3, WDR70, NCBP1, INO80B, ANAPC1, DR1, RFX5, DCAF5, CALU, CTR9, GMPS, TRAPPC12, ZCCHC17, VCF1, SAMD9, EEIG2, PPP2R5D, TTC9, TCP1, RETREG3, MAPK14, SRF, FBXO4, CHD3, MSN, DOCK11, MORC2, CBL, PPP1R7, C2CD3, DTD1, MYSM1, ARID1A, DKC1, RCHY1, EIF5B, BRD4, OSBPL3, DIAPH1, RIPK1, ATP2B1, PPP3CC, MAP3K8, OFD1, G3BP1, SH2D2A, ZBTB38, WDR77, FOXK1, DFFA, C1orf174, STT3B, CFAP57, DSTN, DYRK1A, BCL9L, ELF1, STXBP3, ZNF831, PBXIP1, SCAMP3, EXOSC9, SASH3, TRA2A, RABEP1, GAK, IL17RA, KDM1A, POFUT3, CASP7, RASA3, MAP7D1, FAM50B, KHNYN, HSF1, PCF11, U2SURP, TMC8, THYN1, ZC3H14, MAX, PHAX, CNOT2, PABPN1, DCP1A, HNRNPU, EML3, TRMT11, FKBP5, MAPKAP1, CDC5L, DPF2, SUPT5H, PDYN, HMGN4, TOMM70, MVB12A, SAFB, AKNA, PAXBP1, TOE1, PUM2, MFF, BLVRA, ATXN10, PDCD4, EIF4G3, PPAN, CARMIL2, NDRG1, IPCEF1, GLCCI1, PRDM2, CANX, LYSMD2, ATG2B, STIM2, MAP4K1, POLE4, FOXK2, CD4, ZFP91, UBA6, CDC37, SNX12, KHSRP, LIME1, RNF31, PREX1, CARHSP1, EIF4G1, THRAP3, PABIR1, SPEN, PRKCA, SBNO1, KHDRBS1, PARN, RBM4, ATP2A2, AGAP2, SMARCC2, AFTPH, ZC3H4, CHCHD3, ARHGAP4, CLNS1A, MAP4K4, LRRFIP2, PSME2, PRPSAP2, TRAM1, TRIM25, ANKRD12, SEC31A, KANK1, PRPSAP1, KCNA3, ARFGEF2, FLCN, LCK, TFIP11, ARHGAP17, PPP1R9B, CFDP1, CAMK2D, MYH9, NAB1, BIN1, SERPINB7, NOP58, SELPLG, EPS15L1, BCKDHA, GPATCH1, ENO1, CNOT12, GAPVD1, IMPDH2, UBQLN1, RIF1, CAMK4, KDM2B, MAPKBP1, GPALPP1, BAZ1A, CHAMP1, FHOD1, TAF6, PRRC2C, PGM1, ADCY2, CAMK2G, TMIGD2, ARRB1, ATRX, ZMYND8, SEMA6B, DLGAP4, THOC1, ZRANB2, DCP1B, KMT2D, MBD1, CASC3, TOP2B, APPL1, RASGRF2, GFPT1, HLA-DRB1, ALKBH5, CLK3, LRBA, TERF1, BRD3, CLASP1, ZNF638, GMIP, EMSY, NUMB, SRSF1, GGA3, CHLSN, STX4, OXSR1, REPS1, YWHAQ, ZNHIT6, SLC38A1, TTC7A, PML, VPS13C, EDC3, RFX3, POLM, RBM12, NIFK, ARHGAP30, XRCC6, EPS15, KMT2B, SH3GL1, TRIM56, MTMR1, URI1, ZNRF2, RBM39, DDX42, SRSF11, MYL12A, ZNF655, SNX27, GTF3C2, CPSF7, CCNY, C9orf78, PSMA3, SLC7A6OS, KAT7, RNF20, HDAC2, HNRNPK, LMO7, KDM1B, GPR183, KRIT1, OSBP, AGFG1, CXorf38, RBMX, MICAL1, ELK3, CEP126, STUB1, OSBPL11, PACS2, TFPT, DDX24, FAM193A, IKZF1, GIT2, BAG6, BET1L, RPRD2, LIPE, PSD4, ABCF1, ARFGAP1, RIN3, ITPKB, CCDC92, MFAP1, ALDOC, UBASH3A, ERF, LRCH3, ATXN2L, DAPP1, MAP3K2, MLLT6, TRMT44, NEDD4L, PHF14, FUBP3, MTA1, NUP88, CBX7, KANSL1, FOXO1, ACAP1, ADD3, GMPR2, PDE3B, SEMA4C, MED14, RSF1, GTF3C3, CWC22, KLC4, CREBBP, IQSEC1, DMTN, PPIG, KLHL22, RSRC1, TMEM230, USP8, DNTTIP2, C1orf35, KMT2E, HSPH1, REXO1, PRPS1, CUL4A, GOLGB1, ZNF148, FAM169A, C16orf54, MADD, RNF4, NRDC, GTF3C4, FXR2, MCRS1, NDRG2, STRIP1, RERE, AMPD2, GOLGA4, SRSF3, WBP11, IL6ST, GNL1, GNG5, ANXA2, STIM1, NRBP1, ACTB, EVI2B, SRSF2, PCNP, KSR1, MDN1, RANBP3, NOC2L, RPS27, ELP2, UBE4B, GPR65, KMT2C, ILKAP, HUWE1, C2CD5, BCL11B, MIA2, CETN2, SRSF6, SP140, ZNF316, ANKIB1, LBH, ZNF830, PBDC1, RBM33, LIMA1, CHD1, PI4K2A, CCNYL1, LSR, TUT7, PCK2, NSFL1C, PLEC, CLCN7, PANK2, PRPF40A, BAD, MACF1, SRPRA, PLEKHA1, ANKHD1, BACH1, ESYT1, NCOA7, FBXW9, H1-4, CREB1, MAP1A, ZNF687, TRA2B, UNC80, ZCCHC8, ATP2B4, APRT, XRN2, NSL1, SIRT1, PCBP2, DDX55, RSRC2, CHERP, SLK, BTN3A2, BNIP2, RAB3GAP1, ZYX, KDM2A, TAF12, CD44, UNC13D, CNOT4, XRCC1, NEK4, SRRT, HYCC2, TAF3, DDHD2, TNRC6C, DDX54, HDAC1, H1-10, APBB1IP, PBX2, ARHGDIB, SETD1B, TRIR, ZNF592, CSTF3, TP53RK, OARD1, RBM22, CRIP2, MTMR12, PAFAH1B2, SCAF1, XBP1, USP14, TBC1D17, RAPGEF1, N4BP1, PYGO2, ZBTB17, SQOR, FYB1, DNAH17, GCSAM, ELMO1, SHARPIN, MAP2K2, SH3KBP1, EEF1AKMT1, RHBDF2, SNRNP27, ZNF84, TRIM28, METTL27, TRIP12, CLK2, RAF1, USP16, GLYR1, ANKLE2, GRK5, RBM12B, RIPK3, TRIM21, OSBPL7, NBEAL2, GPATCH11, DNAH3, SH2D3C, FMNL1, ERCC5, ATG4B, COG3, PARP1, SLAIN2, MTFR1L, TBC1D2B, PAG1, TP53I11, OTUD4, RALGAPB, CORO7, APOL1, HMGA1, UBE2V1, POLA1, ACLY, CAMKK2, CEP250, ZFP36L2, STAT4, TUBA1B, DENND1A, LARP7, RPS6KA5, CXCR4, ARHGAP15, TRPM7, DNPH1, POLD3, DGKZ, SMARCC1, VASP, IRF2BPL, SSBP3, FAM174C, ATE1, CSRP1, PIEZO1, HCLS1, PHC3, NUP107, ARHGAP1, WDR59, TPD52L2, TRAPPC14, PLCL1, IKBKG, SYNJ1, PSMD2, RDM1, MED13L, NDE1, VDAC1, FAM117B, CCNL1, TRIM24, SP110, ARHGAP45, DHX16, SMIM1, BCLAF1, IL16, MYEF2, SIK3, RBM15B, CCDC43, PPP1R12C, EEF2K, FCHO1, ZGPAT, FLNA, LUZP1, BCR, TSNAX, FERMT3, GIT1, ARAP1, EIF3C, BCLAF3, SDCCAG8, USP47, SZRD1, SSR1, SYNE2, RBM15, SF3B2, DDX1, RALGAPA2, PNISR, S1PR1, ABI3, SAP130, TBC1D10A, USP7, IWS1, C12orf43, CDK9, UTP18, PLCH2, ARK2N, GPATCH8, WDR20, RRAGC, ACTR2, PDCL, KCMF1, MBD3, TGS1, MIDEAS, ASAP1, NUCLEOLIN, IRF2BP2, ZC3HAV1, USP5, DBN1, AFF4, TRAF3IP3, SOWAHA, PTPRC, TNFAIP3, MAP3K7, AKAP10, KIF3A, ZFYVE19, ARHGAP27, ARID5A, PDAP1, EDAR, CCDC86, RNASEH2A, ESS2, PEBP1, IVNS1ABP, ZNF609, ZNF800, SON, RAPGEF6, MAP3K4, RNF169, BICD2, LTV1, PDHA1, SENP7, ITGB2, HIVEP2, DSN1, BCL9, KAT6A, PCNX3, YWHAB, MVD, SYTL3, LCP1, NELFB, KCTD5, ATG16L1, EAF1, PTMA, HABP4, CCM2, ATAD1, MARK3, GOLGA5, PACS1, CHMP7, KIAA0930, MOB1A, RBBP6, BRD1, AEBP2, PTPN7, MAP7D3, RAB11FIP1, TLN1, DOCK8, PLEKHF1, HTT, MTA2, DDX10, NONO, RBM8A, SEMA4D, PDIA6, VIPAS39, STMN1, PGM3, SPTBN1, CD2AP, CCDC9, TLK1, MARCKS, DENND1B, KPNA3, HS1BP3, AKT1, PHF12, NFYA, SLC66A2, DENND1C, NCOA3, WTAP, DMAP1, TMEM201, SUN2, AP3B1, EIF3G, SNX17, ZNF652, RMDN3, TJAP1, OGFR, R3HDM1, ARHGEF2, SPATA2, ZRSR2, PRCC, SYNE1, CEP135, PXYLP1, GLI4, METTL16, DNAJC9, ZKSCAN8, ALG3, SNTB1, CLN6, DDB2, RUNX1, NEK1, CBX4, HSP90AB1, RESF1, DEF8, RRP12, PUS1, FOXJ3, FNBP4, HNRNPL, PRP4K, SENP3, RFTN1, SCAF8, LASP1, MKI67, SMARCA4, DNAJC11, ATF2, EPN1, ALAD, PURB, XAB2, AKAP8, CDK7, NRBP2, MBP, NKAP, ACSS2, FAF1, IFI16, LDLRAP1, CRTC3, PTK2B, KIAA1671, OXR1, CWF19L2, SIPA1, HIRIP3, AKR7A2, DDX41, RPRD1B, HMGB1, GAPDH, PAQR9, LSP1, FOXN3, KLC2, EBAG9, PSIP1, TANK, ARHGDIA, STK26, IRF3, KLF12, NCOR1, BYSL, EEF2, NELFE, EPC2, CCDC33, EDF1, STAU1, RHBDD1, DEK, NSUN2, CWC27, FYN, SNTB2, FNBP1, EIF3J, BRAF, LIG1, PCM1, EIF4ENIF1, CD2BP2, MAP3K3, WWC3, GIGYF1, NADK, RAC1, LARP4B, CCAR1, SCAMP2, USP10, VPS13D, MYBBP1A, SRSF7, TPR, RTN4, TESPA1, ARL6IP4, NAGK, UBL7, ABLIM1, RING1, CIZ1, WAPL, PPP1R2B, HDAC7, HERC1, SEC61B, SKAP1, APOA2, ATM, SP3, RABL6, CEP350, ATF7IP, GTF2I, SRSF5, PGAM1, PHF3, CHMP2B, INTS3, CCNH, KRI1, CEP128, BBX, DIDO1, RBM25, SLTM, ABL1, DHX8, AHCTF1, PELP1, GIMAP5, MAPK1IP1L, CAD, PGK1, GRAP2, CAAP1, CCS, SSB, DOCK10, CNTROB, KDM5A, LUC7L2, PARP12, DCAF1, IQGAP2, RICTOR, HAUS6, EIF2A, PHF2, H1-3, MEPCE, TLE3, FRYL, AHNAK, SKIC2, NBN, UBE2J1, H2BC21, EPB41, SNIP1, CYLD, WASHC2C, ADAM10, WRNIP1, ARAP2, NUMA1, YTHDC1, HACD3, ILF3, DENND4C, PPP6R1, IGF2R, SND1, ZC3H3, BPTF, BET1, NHEJ1, DNAJC5, DOCK2, NASP, CDK12, IRAG2, GCC1, LSM14A, GIGYF2, MED26, FAM114A2, SAMHD1, PPME1, ICAM3, EPB41L2, SH2D3A, RSBN1L, MAP1S, PARP4, SMG9, PGRMC1, ZMYM4, PAPOLG, ALDOA, SUMO1, EPPK1, NOLC1, GGT7, RASSF3, MECP2, ARID1B, NMD3, HSP90AA1, PRR5L, UBR4, RALGAPA1, TERF2IP, ANKRD28, RIPOR2, MYO1G, WNK1, GPR18, MYO18A, BICRA, TCEA1, MPHOSPH10, CEP170, NFATC2IP, ADD1, BABAM1, AAK1, ADAM17, WDR44, SAFB2, KTN1, PHACTR4, RECQL5, MAP4, CTNNA1, TPMT, FTO, RBM10, BUD13, HNRNPLL, RAB7A, UPP1, ZFR, RAD9A, SMARCAD1, USP34, SIN3A, SIK2, HES6, JADE2, RNPEP, SP1, USO1, GFPT2, PSTPIP1, TMEM87B, ELF4, LIMD2, ASMTL, CDC42EP3, FRG1, SIPA1L1, GCFC2, MIIP, NOXA1, PRKAB1, PRKCQ, LIMD1, SHC1, DHX34, SH3BP2, ANKS1A, SYTL1, ST13, STK10, SRRM2

Column: jci-136-194449-s055.xlsx-FAS-Gene_symbol
Genes (538): SERPINB1, RPL3, EIF2S3, H2AC18, RPL12, RPLP1, LGI3, HSPA6, MRPS7, STOML2, VCP, SQOR, KATNA1, SFXN1, ESYT1, POLR1C, AGK, CLIC1, LGALS1, MYL6, COPG1, NDUFB9, DDX3X, RBM39, TGM5, ARHGAP1, PFN1, SNRPE, GSR, TPM4, PRKAR1A, EIF6, DHX9, EMC1, S100A8, LGALS7, GRHPR, EIF3M, ACTA1, RPL23A, HBD, RPS23, HBB, RUVBL2, TUBA1B, SBSN, GSTK1, IFI16, PSME2, CDC42, RPS3, EXOSC4, RPL21, LMNB2, TMOD3, EEF1A1, RASAL3, TAPBP, RPS17, CORO1A, RAB7A, HMOX2, HSPA5, SDHA, NNT, RPL29, LDHA, DARS1, TUBB2B, UBR3, RAB21, UBC, MGMT, TOMM70, CSE1L, PSMC2, GMPPA, RPA1, SNRNP200, RAB11B, DYNC1H1, YBX1, HSP90B1, ARHGDIA, EMC2, MTDH, CCT5, LDHB, BUB3, MT-CO2, PRDX2, NDUFB10, HNRNPM, MTCH2, HNRNPU, MYH1, CANX, LETM1, PTRH2, HSPA9, ITGB2, XPO1, ARHGDIB, ENO1, ATP5PB, CAPZA2, ALDOA, SERPINB12, DDX39A, CD44, B2M, DOCK2, UQCRC1, PSMD8, STIM1, PSMD11, RAB1B, ATP5F1B, VAPB, ARCN1, NDUFAF4, HNRNPC, HNRNPK, STAT3, CCT6A, RPL6, CA1, RAB43, CYB5B, CLPX, KARS1, DECR1, WDFY3, ATP2A2, SEC63, NONO, SYNCRIP, RPS6, CFL1, GIMAP5, LGALS3, COPE, SLC2A3, CAD, DNAJA1, SLC1A5, UBE2N, PGRMC2, HDAC1, TUFM, TPR, SRP68, CD5, IBTK, KPNB1, RPS20, PABPN1, RPS7, SAMHD1, MCM7, TMED10, PDIA3, GFPT1, M6PR, SOHLH2, RPN2, RPL18A, LMNB1, SRPRB, UQCRC2, HSP90AA1, RPS14, RPL32, ANXA2, CISD1, MMGT1, GANAB, MAPK1, ACTG1, PRKDC, CTNNB1, RPS18, NACA, LMAN1, CCT7, CAT, CELF2, FBXO22, KRTCAP2, CALML5, PTDSS1, SF3B3, STK26, CCT2, ARG1, XRCC5, ELMO1, VIM, DPP4, RPS4X, H1-10, EEF2, ATP1B3, ITGAL, MYH9, AIMP1, CISD2, PTPN1, ATP5F1C, IARS1, AIP, RPS26, COPA, ACTB, CD2, HLA-A, LCP1, PRDX6, PIP, ALDH3A2, PRDX1, POTEE, RHOA, MTHFD1, NUCLEOLIN, PSMD4, COPZ1, MLEC, BACC1, LGALS9, TPI1, ARPC3, POR, WARS1, SUN2, COPS4, VDAC3, LLGL1, HADHA, PHB1, EIF3C, PCMTD1, IQGAP1, ADRM1, VAPA, DDX24, VAMP3, PPP6R1, SLC27A2, MYL9, YWHAG, TM9SF4, PEBP1, PPP2R1A, SURF4, TRIM21, DHRS7, SF3B4, RAN, PDHB, TAP1, RPL5, PABPC4, PTPRCAP, FAF2, RPSA, RUVBL1, RAB5B, EEF1D, ADA, RPLP0, ATP5F1A, GCN1, H1-4, PSMC3, HSPD1, HSP90AB1, PSMB2, RPL34, SEC22B, PECAM1, HNRNPR, GOLT1B, SLX9, MCM3, RPL18, RPS11, RPL7, SLC3A2, RAB35, GNAI2, RPL10, YWHAB, ECH1, NDUFA8, DSP, POF1B, CD48, DDRGK1, FAM3C, TCP1, RPL22, PSMD14, CACYBP, PCNA, SACM1L, ACACA, ICAM3, VAMP8, TOR1AIP1, FMNL1, PABPC1, RAB8A, RBBP7, RPS10, SLC4A7, EIF5A, MX1, RPL17, CCAR2, PCBP2, HLA-C, FARSA, EIF4G1, SF1, APMAP, STT3B, RAB8B, RAB2A, TRAF3IP3, OAS2, RPL14, SPCS2, RPL36AL, ERH, NAP1L1, DSC1, HIBCH, ACADVL, GAPDH, NFKB1, FAS, CLPTM1, SCAMP3, ANXA6, RAB5C, RPS8, RPL4, SLC25A3, DDX19A, DLST, HADHB, TUBB4B, BCL2, SRP14, CHCHD2, VDAC2, SFPQ, GIMAP1, H2BC3, HNRNPD, CAND1, DGKA, TMED2, MSN, DSC3, GLUD1, MOGS, TOMM22, VDAC1, FKBP8, PTPRC, GNB2, MYH6, ETFA, ATP5PD, DDOST, MRPL48, DDX21, EMC7, PHGDH, RPL7A, SMC5, PKM, PKP1, RPL10A, RPL23, CYB5R1, CAPZA1, PSMD2, SSB, GRK1, CCT8, NPM3, NAPA, ILF3, P4HB, RPL24, RPS13, GSDMA, USP7, TUBB, AGPS, PDLIM1, RHOG, GLS, IQGAP2, EEF1G, CASP14, PHB2, IMMT, EEF1E1, AIMP2, RPS24, TRIM28, RBBP4, DSG1, GRN, NDUFS3, PCBP1, ESYT2, DDB1, XRCC6, FASN, CCT4, HNRNPH1, ITPR2, HSPA1A, TMX3, CCT3, LAMP1, RDH11, PLIN3, TGM3, PCMT1, DCD, RPL31, KRT6B, S100A9, RARS1, AGL, MYH13, COPB2, DHX15, PPIA, GBP5, HSPA8, FLNA, NUP210, DDX5, RAC2, ALOX5AP, C1QBP, HSPB1, RNF213, GSTP1, TFRC, SSR3, PRDX3, RPL11, PDIA6, NDUFA12, STAT1, EIF3F, ETHE1, RPN1, IGLL5, JUP, DCTN2, UBA1, PLP2, RAB5A, RAB14, GNB1, LBR, ATP1A1, RPLP2, KPRP, TNPO1, GTF2I, CD74, RAP1B, SMARCC2, RPL8, HLA-B, ILF2, RACK1, TMED9, PSMC1, HBA1, H4C1, SAR1A, SERPINB3, RAB6A, CAPZB, TMPO, RPL13, PRKCA, HNRNPA1, PSMA2, IPO5, NPM1, H1-2, COG3, HSD17B12, RPL30, MVP, PGK1, SUCLG2, PAICS, STING1, PRPF19, RPS2, CDSN, ATP5PO, ATP2B4, SCAMP2, SRPRA, SLC25A6, TAP2, NAMPT, RPL13A, BBS1, RPS3A, TUBA4A, SERPINB9, RPL9, CRBN, EFTUD2, EPRS1, LGR4, PSMB1, LCK, CLTC, EIF3A, TMEM43, CYB5R3, RAVER1

Column: jci-136-194449-s055.xlsx-TRAIL_R2-Gene_symbol
Genes (317): HSP90AA1, RPL12, SSR3, HSPA8, SRPRB, PSMB1, FKBP8, CCT6A, DDB1, HSP90AB1, PCNA, SLC1A5, PRPF19, IFI16, LCP1, JUP, MLEC, ESYT1, VAMP8, CLTC, PIP, RPS3A, H2AC18, PABPC4, RPL4, ATP5PO, RPL14, RPL17, VAMP3, MYH9, MT-CO2, GBP5, ATP5F1B, TOMM22, MTHFD1, ECH1, RAB5C, RAVER1, RPL13A, TUBB, RAB1B, RPN1, DDOST, MDH2, EEF1A1, RPN2, RPL6, TOR1AIP1, TCP1, SLC25A5, SHMT2, MCM7, CYB5R3, LOXHD1, CCT5, NDUFS1, IGLL5, ATP2B4, SAMHD1, TUBA1B, PKM, IMPDH2, RPL9, MYL6, CFL1, HSPA1A, PEBP1, NAMPT, THAP5, TMPO, CD44, AGK, RPS10, TKT, PLP2, IQGAP1, SNRPD2, PRDX2, SLC3A2, RPS11, PSMD8, NDUFB9, EPRS1, C1QBP, WARS1, RPLP1, SRP14, MYL12A, LMNB2, DCD, CALR, HPRT1, ATAD3B, PGRMC2, ALOX5AP, LMAN1, RASAL3, TRAF4, SF3B3, TUBB4B, PPP2R1A, TMEM14C, HNRNPH1, ALDH16A1, YWHAZ, CISD2, GCN1, COPG1, SLC25A3, HNRNPF, SQOR, RPS7, IMPDH1, PPIA, RPS8, TNFRSF10B, KARS1, CLPX, GSR, DSG1, RPL24, MTCH2, DHX9, PFN1, PRDX6, TRAF2, FKBP11, FMNL1, SSB, RPL37A, PIGR, MYH14, RPS14, NUCLEOLIN, CDC42, PDIA3, P4HB, HNRNPK, TRIM28, RPL7, FLNA, HSD17B4, TFRC, RUVBL2, ARHGDIA, CSE1L, ACTG1, CCT4, CCT8, VDAC1, CCAR2, ENO2, ALDOA, DSP, VAPB, ANXA2, COPE, MVP, ITGB2, TMEM35A, CA1, RPL31, ETFA, ARHGDIB, CALML5, IARS1, DSC1, EEF1G, RPS17, MRPS34, RARS1, CISD1, RPL18, RPL30, RPL3, TPR, STAT1, RPL11, HSPB1, HSPA6, NNT, STMN1, MOGS, SURF4, TRIM21, CCT6B, GSTP1, RHOG, TMED10, PTGES2, NPM1, MAPK1IP1L, UBE2N, TUFM, HSD17B12, DLD, UQCRC1, DECR1, CD74, TAP1, RAB1A, VDAC2, CCT2, CAD, ILF3, RPLP2, TMED2, H1-10, ACTB, CANX, EIF6, HSPD1, DARS1, ATP5F1C, CHCHD2, RPL8, APMAP, HNRNPM, BAX, TUBA4A, HSPA9, PCMT1, SPCS2, ANXA6, GIMAP5, SFPQ, RPL23, XRCC5, MCM3, LEKR1, SFXN1, HSPA5, PTBP1, SDHA, SAR1A, ACOT9, MSN, EEF2, RAB2A, TTLL11, KPNB1, PSMA7, SPATA7, RAB7A, HSPE1, PSMD12, SYNCRIP, XRCC6, PDIA6, RPS13, H4C1, RAB14, ATP1A1, HBD, HBB, ATP5PD, VIM, BYSL, UBC, RAB11B, HBA1, ENO1, COPZ1, S100A9, CA2, NPM3, RPS5, SERPINB4, GAPDH, MIF, HSPA4, DDX5, HADHA, TOMM70, COL7A1, S100A8, TNFSF10, LBR, IQGAP2, ITGAL, NAPA, EEF1E1, LDHB, TPI1, PGLS, VCP, PHB2, GTF2I, HSP90B1, LRRC59, UBA1, PHB1, RGS18, YBX1, PSMC3, SEC22B, ATP5F1A, RPL22, PTPRC, HNRNPU, GRN, DGKA, RAP1B, LMNB1, YWHAB, H2BC3, EIF2S3, MX1, CD5, PDLIM1, SERPINB9, BCL2, RPS23, APRT, SUN2, SLC25A11, RPTOR
